Paper: PMC7510080
Gene lists read by software from the paper's tables and supplementary files (Rummagene). Names were converted to human gene symbols, whatever the organism studied; row order is not kept.

Column: 12863_2020_Article_898.nxml--DEG
Caption: A total of **1**  Top 10 DEGs in EC tissues compared with NE tissues according to the data from TCGA databaseupregulated genesSFNPRAMEMYBL2UBE2CCDC20AQP5PRSS8TK1PI3TPX2downregulated genesDESMYH11CNN1ACTG2LMOD1OGNDPTSPARCL1ZCCHC12SFRP4
Genes (20): DPT, LMOD1, OGN, DES, SPARCL1, MYH11, PI3, TK1, PRAME, CDC20, UBE2C, PRSS8, MYBL2, SFN, TPX2, ACTG2, CNN1, SFRP4, AQP5, ZCCHC12
